Gene lists read by software from the paper's tables and supplementary files (Rummagene). Names were converted to human gene symbols, whatever the organism studied; row order is not kept.

Genes (5): C4A, C2, C3, C6, C5
Column: es5c10668.nxml-1-Label_1

Paper: PMC12874516
